Paper: PMC13756372
Gene lists read by software from the paper's tables and supplementary files (Rummagene). Names were converted to human gene symbols, whatever the organism studied; row order is not kept.

Column: rmdopen-12-4-s001.pdf-1-COL5A2; rmdopen-12-4-s001.pdf-1-ENSG00000204262
Genes (27): LRBA, MALT1, MASP2, FOXP3, MVK, DOCK8, ELANE, LPIN2, ELN, HAX1, FASLG, DNASE2, LYST, MEFV, MBL2, FAS, IL10, IL1RN, CTLA4, NCF2, G6PC3, IL10RA, IL36RN, IL21, IKBKG, IL10RB, IL22

Column: rmdopen-12-4-s001.pdf-2-NLRP12; rmdopen-12-4-s001.pdf-2-ENSG00000142405
Genes (27): STX11, PSMB9, SLC29A3, NLRP3, SEC16A, SH2D1A, TNFRSF1A, TNFRSF11A, PSTPIP1, PSMB8, NRAS, PRF1, PRG4, NLRP7, NLRP6, TRAP1, PSMB4, TNFAIP3, RAB27A, PLOD1, STING1, PLCG2, SERPING1, OTULIN, NOD2, STXBP2, PSMA3

Column: rmdopen-12-4-s001.pdf-4-Gene_symbol; rmdopen-12-4-s001.pdf-4-EnsemblId_GRch38
Genes (16): ANGPT1, ARHGAP42, ARPC1B, AP3D1, AP1S3, BLOC1S6, AP3B1, ACP5, ARF1, BACH2, ALPK1, ALPI, ADAM17, ADAR, ATAD3A, ADA2

Column: rmdopen-12-4-s001.pdf-5-C1QB; rmdopen-12-4-s001.pdf-5-ENSG00000173369
Genes (27): C8A, CFHR1, C1R, CARD14, C9, CFHR3, CARD8, CASP8, CEBPE, C2orf69, CFH, C1QC, CASP10, C8B, CDC42, C3, CFD, C7, CFHR2, CFB, C2, C4B, C4A, C5, C8G, C1S, C6

Column: rmdopen-12-4-s001.pdf-6-CFHR5; rmdopen-12-4-s001.pdf-6-ENSG00000134389
Genes (27): HPS6, COPA, DHX38, COL7A1, FAS, DNASE2, F12, HAX1, FASLG, FMNL2, FCN3, HCK, DOCK11, HPS1, DPP9, ELANE, CTLA4, CFI, DOCK8, FOXP3, CSF2, HPS4, DNASE1L3, HAVCR2, G6PC3, CFP, ELF4

Column: rmdopen-12-4-s001.pdf-7-HSPA1L; rmdopen-12-4-s001.pdf-7-ENSG00000204390
Genes (27): IL21, IL1RN, IL10RB, HTR1A, IL10RA, LRBA, IL36RN, IL37, IL18BP, JAK1, LSM11, ITGAM, MEFV, IKBKG, IFIT1, MYOF, IL10, IFIH1, MASP2, MALT1, IL1R1, LYN, LPIN2, LACC1, MBL2, MVK, LYST

Column: rmdopen-12-4-s001.pdf-8-NCKAP1; rmdopen-12-4-s001.pdf-8-ENSG00000061676
Genes (27): PLG, PMVK, PSMB8, NOD2, NPC1, PSMB4, OAS1, PSENEN, NRAS, PSMB10, PSEN1, PLCG2, POMP, NCSTN, NFKB1, NCKAP1L, POLA1, PRF1, NLRP1, PRG4, NLRC4, PSMA3, NFAT5, NLRP3, OTULIN, PIK3CG, NLRP12

Column: rmdopen-12-4-s001.pdf-9-PSMG2; rmdopen-12-4-s001.pdf-9-ENSG00000128789
Genes (26): STXBP2, PTPN2, RIPK1, RNASEH2B, RAB27A, RHOG, RNASEH2A, SLC29A3, PSTPIP1, SAMHD1, RELA, SLC7A7, STAT2, STX11, STING1, RNASEH2C, SHARPIN, RBCK1, RC3H1, SERPING1, STXBP3, SH2D1A, SH3BP2, RNF213, STAT4, RNF31

Column: rmdopen-12-4-s001.pdf-10-TAP1; rmdopen-12-4-s001.pdf-10-ENSG00000168394
Genes (19): UNC13D, TAP2, ZNFX1, TAPBP, TTC7A, TRNT1, WAS, USP18, TLR8, TNFAIP3, TGFB1, WDR1, TREX1, TRIM22, TLR7, TNFRSF1A, XIAP, TBK1, UBA1

Column: rmdopen-12-4-s001.pdf-12-Unnamed_1
Genes (9): C4A, ALPK1, ELN, LPIN2, COL5A2, CFHR5, ZNFX1, MEFV, PLOD1

Column: rmdopen-12-4-s001.pdf-13-Unnamed_1
Genes (7): C3, NOD2, AP3B1, TRAP1, CFHR5, PLOD1, C4A

Column: rmdopen-12-4-s001.pdf-14-Unnamed_1
Genes (8): LYST, TTC7A, CASP8, MEFV, CFHR5, CARD14, MASP2, CFH

Column: rmdopen-12-4-s001.pdf-16-IL-17
Genes (6): CCL7, IL9, CCL27, IL3, IL13, KITLG
